Paper: PMC3619976
Source: Rummagene, which extracts columns of genes from supplementary tables. Genes are given as human symbols even where the study used another organism, and not in the table's order.

Column: v1.xml-Table_3-Gene
Genes (59): CSTF2T MED13L ANO5 PCOLCE ATP1B1 PAX5 ANK2 WDFY3 PCDHA13 DIP2A KIAA0232 MFRP GALNT18 VCP NCKAP1 THSD7A KMT5B POGZ ECM2 DST LMTK3 ZMYND11 DLL1 SCUBE2 TM4SF19 SLC25A39 KMT2E NUAK1 ACACB FLG CTTNBP2 KDM6B EFCAB5 RABGGTA UBN2 ZFYVE26 UNC80 TRIM17 ATP10D CACNA2D3 TRIP12 PHF2 BCL11A TUBGCP4 CBX4 FAM91A1 DYRK1A MTHFS DIP2C GIMAP8 NR3C2 RO60 TBC1D23 RIMS1 SPATA13 NRXN1 LRP2 NFIA RAD21L1
